Paper: PMC6913640
Gene lists read by software from the paper's tables and supplementary files (Rummagene). Names were converted to human gene symbols, whatever the organism studied; row order is not kept.

Column: v1.xml-Table_1-A
Genes (8): C5, CXCL2, CXCL11, CXCL13, CXCL9, CXCL12, CXCL1, CXCL10
